Paper: PMC9133226
Source: Rummagene, which extracts columns of genes from supplementary tables. Genes are given as human symbols even where the study used another organism, and not in the table's order.

Column: v1.xml-Table_2-MDM
Genes (11): AGRN BCAT1 CAPN2 CDO1 CELF2 FAIM2 GPRIN1 GYPC RIPPLY3 SIM2 SRC
